Paper: PMC11283153 (part 2 of 2)
Source: Rummagene, which extracts columns of genes from supplementary tables. Genes are given as human symbols even where the study used another organism, and not in the table's order.

Column: mmc1.xlsx-DownRegulated-ALL_Down_Regulated_Gene_After_Removing_Duplicate
Genes (811): KLF2, CLSTN2, MT1X, CLDN5, JAM2, FBN1, NUDT7, PDGFRA, CASQ2, CEP112, PTPRB, PRELP, CRYAB, ADRB2, PRG4, CTNNAL1, GPX3, TJP2, ECSCR, PKDCC, INMT, DSEL, ARHGAP20, MMP28, RAPGEF3, STAT5A, PCK1, SLC4A4, BMP2, HNMT, KLHL21, MEOX2, SUCLA2, BCL6, EHBP1, PHLDB2, FOXC1, DIAPH2, CAV1, RBP7, KCNAB1, ITGA7, MT1M, PNPLA2, G0S2, KCNIP2, C2CD2, SHANK3, SLC19A3, ADH5, PLXNA4, ARHGEF6, TYRO3, FBLN5, PDE2A, TM7SF2, CEBPA, COPZ2, FAM107A, SEMA3G, EPDR1, TMEM47, IL33, ADIRF, HBB, KLF15, PTGER3, CCM2L, RNASE4, GPIHBP1, NPR3, CPM, OLFML1, TLN2, MAOB, EIF4E3, MECOM, DGAT2, EBF1, TRARG1, PRKAR2B, TM4SF18, SEC62, PLAAT3, MS4A4A, LMOD1, SLIT3, CDKN2B, PLPP3, AGTR1, SCRN2, SPRY2, ID4, PDHA1, CEP68, ACKR1, ENPEP, TCF7L1, HSPB6, AFAP1L1, CHRDL1, CCDC50, CLEC3B, SLC60A1, SIM1, ANO3, ANGPTL4, IGSF10, NRP1, ALDOC, ITGB1BP1, PFKFB1, CD300LG, PALM, C1QTNF7, NAV3, ACSL4, TF, RERGL, CSN1S1, SGCE, FABP4, KLHL5, GPR34, KCNE3, CNR1, AHNAK, DUSP1, WNT11, EGFLAM, ABCA9, EPAS1, BOK, ICAM2, OMD, SLC16A7, HP, ETFDH, DMRT2, HSPA12A, MAP3K6, HIBADH, PTPN21, SERPINF1, AOC3, NRN1, TNFAIP8, DCLK1, FILIP1L, VEGFB, BNIP2, HYAL1, LPL, SLC25A33, APCDD1, GPATCH11, DEPP1, SLC25A18, ABCA8, HSPB2, TFPI, TMEM140, NMT2, COL4A1, P2RY14, DPT, TNS2, ZFPM2, DNASE1L3, SAMD8, PCDH18, SPTBN1, TMEM37, SSPN, PEX19, LIPE, PEAR1, APOL6, HRCT1, KANK4, CAMK1, OR51E1, SDHAF4, CITED2, CA4, RRAS, ASPNAT, SKAP2, ACSS2, ZCCHC24, CLMP, RECK, PPP1R14A, C7, GSTM5, ASAH1, TKT, ANKRD29, SCN4B, EBF3, SVEP1, OXCT1, AKR1C2, SNX1, ALPK3, ACSM5, CD248, TTC7B, TSPAN18, LRRN4CL, RHOQ, CFL2, EML1, PREX2, TUBB2A, OSBPL1A, FOS, HSPB7, HOXA10, GNS, RHOBTB3, C14orf180, LHX6, ME1, F13A1, EMP1, PDGFRL, SOBP, ECM2, PIR, PLAC9, PLTP, TNIP1, XG, NIPSNAP3B, CALCA, TMEM170B, IRS2, PLIN1, TLCD4, SEMA6A, ALDH1L1, ADH1C, SAMD4A, RFTN1, EMCN, PDZD2, DHDDS, CFH, ANKRD35, ADH1B, PDK4, ERAP1, MRC1, LRRN3, MRGPRF, F8, CPED1, NOSTRIN, DCBLD2, ZFP36, ACACB, FMO2, FZD4, JAZF1, NFIB, FOXN3, TFPI2, ADGRL4, APBB1IP, LHFPL6, MAP3K20, ADGRF5, FAM13A, NATD1, SORBS1, JCAD, EGFL6, TSPAN7, AIF1L, PPP1R16B, CAT, CALB2, PPP2R1B, PTGDS, GPAT2, CDKN2C, CXCL14, HOXA5, ZNF366, PARVA, MEOX1, SYNPO2, SYN2, NEGR1, PID1, TXNIP, FMO3, FERMT2, KLF4, TLCD2, PLIN4, PDZRN3, SELENOP, ARHGAP24, MAF, RASA3, PCOLCE2, NMB, ACKR4, HADH, ZEB2, STON1, CAV2, MFAP4, LEP, ITIH5, RNASE1, MAN1A1, CDO1, PFKFB3, FXYD1, STS, PDE3B, ACAT1, MAOA, C6, TEK, NAALAD2, NPR1, GNAL, GPAM, KLF8, DENND2A, CCDC69, ADAMTS5, SYNPO, PCCA, HLF, CDC14B, ECRG4, GBE1, SRPX, KLHL31, EEF1A1, SAA1, ANO6, BTNL9, MEST, GNAI1, ANGPT1, BHMT2, EGR1, BIN1, FABP5, NECTIN3, FEZ1, TMEM132C, ATF3, NPY1R, GIMAP1, CD99L2, APOD, OGN, BNIP3L, GIMAP8, ADRB1, CCDC80, ARHGEF15, MDFIC, RGN, MYOM1, GDPD5, A2M, ABLIM3, MYOC, ABCA1, MAP7D3, LVRN, ITM2A, ACO1, COX7A1, PTGER4, ENG, AQP7, PYGL, CELF2, FOLR2, PEMT, CLEC2B, KLF9, BANK1, PPARA, ATOH8, LAMA2, RASIP1, FYN, SEL1L2, GPD1, LARP6, ZDHHC2, PTPRS, TMEM64, PTGIS, TSPAN3, SART1, PALMD, CLIC5, NFIA, HSPB8, ANKRD33B, SNTB2, FKBP5, STXBP6, SOX17, PLIN2, GGTA1, DCN, GYPC, GPC6, ABHD5, ADRA2A, NEXN, TSLP, PLA2G2A, PRXL2A, EPB41L2, CAVIN2, ABCA6, PTEN, MDH1, BCHE, MFAP5, SAA2, NPY5R, SORBS2, BMP6, P2RY12, ANGPTL1, AOX1, STX11, CCN5, DOCK11, SCD, THBS4, NR3C2, ACSS3, SGCG, GPR146, CD36, ARHGEF40, S100B, APOB, QKI, TPPP3, MMD, ITSN1, MMRN2, DLC1, SASH1, RASD1, EPB41L3, CRYBG3, SLC35G2, COL6A6, GPLD1, LIMCH1, HOXA3, RIDA, MOCS1, CEBPD, CYP4B1, TIMP4, HSD11B1, ELMOD3, SNN, RNF180, CES1, SPIDR, CNRIP1, FOSB, S100A4, CA3, NOVA1, PDGFD, VLDLR, SNX21, LRP1, HSPA12B, MS4A6A, NR1H3, MYH11, MYO16, ALDH2, WASF3, TMEM220, TWIST1, LMO3, MME, CD163, PLSCR4, PPM1L, KANK3, TNS1, MSRB3, ACVRL1, SGK2, ADHFE1, FAM149A, CIDEC, FOXP2, TNMD, EFEMP1, ATP8B4, CACNA2D1, LIFR, GPC3, SLC14A1, ATP1A2, EHHADH, MYZAP, DOCK6, FGF1, CYYR1, CDKN1C, SH3KBP1, FAM162B, MRAP, DMD, RSPO3, ADCY4, APOLD1, PLPP1, PLAGL1, AQP1, ANGPTL8, RASGRF2, RBPMS2, ZBTB16, CXCL12, SH3D19, LDB2, KCNJ8, AKR1C3, FBLN2, PDXK, MBNL3, SMIM20, CDH5, SLC9A9, SIK2, TGFBR3, NMNAT2, GPAT3, AVPI1, SPX, FSTL1, ANKDD1A, ARHGAP42, ADCYAP1R1, PKD1L2, SFRP1, TUBB6, TMT1A, PGM5, RCAN2, EMX2, DGAT1, ZEB1, TMEM200B, CTIF, SEPTIN11, FAXDC2, CIDEA, VIT, TMEM100, ATP23, GLYAT, ABI3BP, COQ8A, KLHL29, ALDH6A1, THRSP, HSDL2, COBLL1, GIMAP6, CCDC3, GNG2, GNAZ, GYG2, EDNRB, PI16, GULP1, EHD2, RNF150, VWF, DIPK1A, ANXA3, STXBP1, AZIN1, CCL13, MYL9, FHL1, TLR4, PLCL2, SOX6, SH3BGRL2, ALDH1A1, MTURN, NEURL1B, BTBD6, FGF2, ITGA1, TMTC1, MRAS, GNG11, ADIPOQ, SV2B, PDE8B, MICU3, FBLN1, SLC29A4, ADAMTS1, NFIL3, NDN, FOXO1, SLC7A10, TCEAL7, SMAD6, NTRK2, VSIG4, TAL1, VSTM4, CSTA, KLB, PDE11A, S100A10, RETSAT, AADAC, ACAA2, VKORC1L1, CCL8, ADH1A, CX3CL1, NR3C1, LDHD, TMEM273, EEF1D, AGPAT2, ABCD2, DHRS3, VTI1B, FAH, MTARC2, GLDN, CAVIN1, FGL2, SYNM, IGFBP6, SHE, CUTC, PLA2G4A, DIXDC1, ACADM, AKAP12, LAIR1, PLOD2, KCNB1, CIBAR1, ACSL1, TSHZ2, MGLL, SPON1, FMOD, SH3GLB1, MAPK10, WLS, IGF1, TRHDE, TLE1, ASPH, FADS3, ACKR3, AVPR1A, RRAGD, DMGDH, RNF157, FGFBP2, OPRPN, MESP1, PCDH9, ACVR1C, PTPRM, VIM, CKMT2, ECHDC1, VGLL3, CYP26B1, TACC1, TGFBR2, CD209, LDHB, CFD, DEFB132, SLIT2, FIGN, ADD3, SDC2, TMEM135, PCYOX1, ACADL, TLE2, EGFR, PECR, EPB41L4B, LYVE1, ANGPTL2, ZNF106, ANXA1, RARRES2, PC, TBX15, GHR, DAAM2, RRAS2, ENPP2, RBMS3, EBF2, CLIP4, PLAAT5, LRRC34, CTTNBP2, MGST1, HSD17B11, SLC1A3, MPEG1, PPARG, MMRN1, TMEM120B, LGALS12, ECHDC3, RBPMS, THRB, CCDC178, GALNT15, PPP1R1A, COL4A2, SOX7, NEK7, FZD5, BAALC, RGCC, CCDC85A, MYO1C, ANK2, SCARA5, CCL2, CHL1, MSX1, KAT2B, HPGDS, ST6GALNAC3, PIP4P2, TRDN, SOX5, SMIM3, RBP4, SEPTIN8, PCSK5, AKR1C1, DDR2, ADM, FAM171A1, STEAP1, HCAR3, LAMA4, ANTXR2, HINT3, PTGS2, MAMDC2, GPER1, UGP2, CXCL2, GSN, CETP, DPP6, MXRA7, CLU, GRK3, ETFB, C8orf34, C19orf12, TWIST2, CACHD1, ASPA, ETFA, MTARC1, RHOXF1, CAPN6, CADM2, ROBO4, MEDAG, AIFM2, MCAM, ADRA1A, EIF4EBP2, CRTAP, KANK1, PGM1, LRP1B, PARD3B

Column: mmc1.xlsx-All_Genes_by_GEO-ALL__Gene_After_Removing_Duplicate
Genes (1272): ZFPM2, RASGRF2, PEAR1, TMT1A, VCAN, KCTD15, HRCT1, LGALS12, RCAN2, TMC4, TSHZ2, ST6GALNAC3, SLC7A1, H2BC5, EBF3, STXBP6, PCDH9, MFAP4, KLF4, IGF1, ENPP5, CASQ2, STK26, KIF2C, KIAA1958, STARD10, NAALAD2, CXCL2, NAV3, CAPN8, TNNT1, MBNL3, FKBP4, ANKRD22, SLC60A1, KCNE3, DCN, EPHB4, SYNJ2, NPR1, SLC1A3, CCNE2, JPT1, STON1, RFTN1, TTC7B, FAH, PGM1, ABCA9, ALPK3, ANGPTL8, HADH, PTPN21, COL4A1, MGP, OXCT1, KNOP1, PDE2A, VKORC1L1, GDPD5, H2BC14, FAM110C, PARD3B, BNIP2, APOL6, MMRN1, NEK2, BSPRY, TFAP2A, RSPO3, SEMA6A, UGP2, CFD, APOD, CREB3L4, CRABP2, EGFR, CEP68, KIF15, NMT2, ADRB2, NREP, CEBPA, RHOQ, ERBB3, TENT2, GULP1, HNMT, ORC6, CDS1, MGST1, ITGA7, SCN4B, TJP2, BAMBI, ZBTB16, PCDH18, ARFGEF3, COL1A1, BUB1B, NOL4L, CDCA3, CPED1, LRRC15, NMB, EHF, MYB, FGFBP2, ANXA3, GSTO2, COL27A1, SYNM, DYNC2I2, COX7A1, RETSAT, GSPT1, PECR, CAVIN2, PLIN4, F13A1, ACAT1, SCD, RAB15, ARHGAP24, SLC16A6, COXFA4L3, DHRS3, OGN, MKI67, DOCK6, PAIP1, CEP55, MCAM, GPC3, GPIHBP1, SCRN2, KANK1, GIMAP1, GINS1, PYGL, NPY5R, FGF1, HLF, BMP2, PDCD6, COL4A5, A2M, ADRA2A, S100A4, C1orf116, HES1, SPON1, STS, RAPGEF3, CLU, ITM2A, GRK3, APBB1IP, SCNN1A, CALML5, LYVE1, FADS3, DAAM2, MYOM1, IRX5, SLC39A6, TSLP, ANKRD33B, TWIST2, OCLN, TYMP, MB, FMO2, HOXA5, PALMD, MAPK10, TMEM97, TNC, RIPK4, SH3GLB1, MYO1C, EFNA1, ACADM, FEZ1, MDH1, MARVELD2, S100P, TMEM125, NR3C2, PDZRN3, ANK3, PC, WNT11, P2RY14, TRHDE, RRAGD, SLC1A4, CYTH2, ANKRD29, ECT2, EME2, GPATCH11, PRRG4, LIMCH1, SCGB2A2, DEFB132, ARHGAP42, RRAS2, POGK, IER3, ENPEP, PLIN2, RGN, GALE, PLAAT5, MAP7D3, SYNPO, FYN, VDR, JAZF1, NHERF1, INHBA, TNS2, ADH1C, MYH11, CXCL14, ADHFE1, EPCAM, MGAT4A, TGFBR2, SLC2A1, TLE2, NR3C1, F8, TNS1, IRF6, KNL1, THSD4, GPAM, CXCL13, RBPMS2, RBMS3, SDC2, MS4A4A, ERP27, ELAPOR1, RPS24, FAM162B, SCGB1D2, ACVRL1, ARNT2, PTGIS, EIF4EBP2, EDNRB, RERGL, AZIN1, MEDAG, ERAP1, ACSL1, CBX4, ITGBL1, KIF20A, S100A7, RBP7, PDGFD, CGN, ID4, AGR3, KLF2, PKM, PTGDS, MTARC1, QKI, DOCK11, OPRPN, MSI2, ACSS2, ANXA1, CRYAB, SHANK2, FAM13A, GOLM1, FBLN2, EPPK1, MMP28, SYNE4, GPER1, CCNB2, MSRB3, POTEM, PADI2, DTL, DENND1B, DUSP1, APOLD1, MICU3, HYAL1, GIMAP6, SFI1, CITED2, HMGB3, MYZAP, ADCY4, PLA2G4A, EPB41L5, EFHC1, KDM5B, PIP4P2, MYO5C, LMOD1, ZCCHC24, SYNPO2, BTNL9, ADRB1, EPB41L4B, PCK1, AQP7, CRYBG3, SRD5A1, KLF9, PRR11, PLSCR4, COMP, NDN, BIK, CRACR2B, PEMT, SH3BGRL2, CTTNBP2, SPINT1, KRT8, OR51E1, HOXC10, MAOA, PPP2R1B, LARP6, BMPR1B, FOXC1, RABEP2, IFI6, C6, CALB2, EPS8L2, DLC1, EZH2, NUF2, RGCC, EEF1D, BMP6, NUSAP1, S100A10, NUDT7, TGFBR3, NASP, NHSL3, TTK, ANKDD1A, ZWINT, SLC25A33, SPTBN1, KIF23, ETFA, CYP26B1, FOXN3, HP, SVIP, PFKFB1, PLAAT3, RHOBTB3, P2RY12, LRRN3, ELMOD3, TRMT13, ADRA1A, APOBEC3B, FIGN, FAM111B, MARVELD3, EBF1, FBLN5, TLCD2, ADAMTS5, PTEN, FLNB, ARHGEF15, HSPB8, CDH3, H3C10, TRIM45, COL10A1, LDHD, FOXA1, CBX3, CCNB1, STIL, LDB2, SMIM22, COL4A2, ANO6, ABLIM3, CDC14B, SMARCA4, DIPK1A, AOC3, VGLL3, ANLN, CHMP4C, CLIC5, IRS2, PCSK5, CD248, ETFDH, TPPP3, CIDEA, MEOX1, LRP1, JAM2, SELENOI, ZNF207, NEBL, ACSM5, LHFPL6, MYOC, EBF2, TF, CA12, EPAS1, OLFML1, ADH1B, SLC20A1, PRELP, CYYR1, TOX3, PCOLCE2, ANTXR2, SLC25A29, SLC19A3, CCL8, SNTB2, CCDC69, KCNIP2, EFNA4, STAP2, C19orf33, CEMIP, WASF3, CDCP1, FBXO32, BNIP3L, SIM1, NCAPG, CADM2, BCAS4, ANO3, ECRG4, EMX2, ATF3, TMC5, PALM, GIMAP8, DPP6, PNPLA2, PBK, TJP3, EFEMP1, ETFB, ST14, RASEF, CELSR1, CCDC50, SIX4, DPT, XPO1, SNN, BAIAP2L1, GYG2, PPM1H, FOXP2, PPP1R1A, PATJ, NMNAT2, ADCYAP1R1, PLPP1, CDK1, GNG11, GBE1, CENPF, ATP23, ENC1, CD209, CBFA2T2, ANGPT1, EXO1, CANT1, NEGR1, LAMA5, KIF11, COL1A2, SHROOM3, FARP1, ABHD5, KCNAB1, TKT, USP34, DCBLD2, CCN5, PPARG, CLDN4, AFAP1L1, JCAD, C8orf34, CCL13, COL6A6, FABP5, AIFM2, RBP4, ASPH, COBL, SBK1, ACACB, MMP9, HSDL2, PTGER4, RRM2, PFKFB3, SV2B, PIR, SOBP, ALDH1L1, SGK2, AGR2, COBLL1, MLPH, PPAT, ZDHHC2, MRAP, LEF1, MME, PPP1R16B, ADH1A, ASAH1, AP1M2, PABPC1L, GRHL1, TCEAL7, CDKN1C, BUB1, ANXA9, VSTM4, PLAC9, FXYD3, XG, PHLDA2, S100B, RNASE1, H2BC21, ADAMTS1, CETP, DMD, GALNT3, ACKR1, CLGN, DIAPH2, KLF8, GINS2, PDXK, ARHGEF6, ALDOC, EGR1, MAOB, TMEM100, EVL, SEPTIN11, VTI1B, OVOL2, CACNB3, HIBADH, CD99L2, HINT3, SGCE, MYO6, CES1, FHL1, ITIH5, BARD1, AGRN, RAB26, C14orf180, LHX6, IRX2, DLGAP5, AQP1, ROBO4, FSTL1, MT1M, CUTC, GNG2, SORBS2, MICALL2, CLMP, VSIG4, SPP1, ADH5, SFN, TRIB3, SACK1H, APOB, PLXNA4, ESRP1, HOOK1, FABP4, OMD, ALDH3B2, ALDH2, TLE1, ABCA8, HSPB6, STEAP1, ANO1, NECTIN3, HOXA3, CHTF18, TACSTD2, SEC62, NR1H3, PI16, CDKN2B, E2F7, ITGA1, BAALC, TXNIP, CCDC3, TFF3, PID1, MMRN2, SHISA2, CPM, TENT5C, SH3BP4, RHOH, RHPN2, STC2, ANK2, DHDDS, TFPI, SPX, RHOXF1, PCLAF, CCM2L, ASPA, TYRO3, PLTP, MICAL2, SPDEF, AKR1C3, RNF180, GNS, PKIB, CHDH, ZFP36, PLPP4, SH3D19, NFIL3, TMEM132A, TPX2, PTGER3, PKDCC, TMTC1, RASA3, NFIB, SLC12A8, MMP3, TLR4, ARHGAP32, TMEM200B, MTHFD2, CX3CL1, SHE, SNX21, FOXO6, MTARC2, MYO5B, C19orf12, ANKRD30A, LAMA4, ZNF366, TRAF4, SNX1, TRARG1, GNAZ, GGTA1, EFHD1, CEP112, KANSL1, PLK1, PTPRM, KRT7, MGLL, TOP2A, KAT2B, ADGRL4, ZEB2, MTURN, FAXDC2, TSPAN3, RGS4, ATP1B1, PDK4, AKAP12, ASPNAT, VTCN1, RECK, ATP8B4, CCDC80, CD24, TAL1, INMT, IGFBP6, CKMT2, SOX6, IQGAP3, GPR146, SAPCD2, GPLD1, RARRES2, MAPK13, ITSN1, ACAA2, TWIST1, DDR2, THRB, FGFR3, TIAM1, SPIDR, SASH1, SDHAF4, FBLN1, PRR15L, FBN1, C2CD2, CA3, ACSS3, LMO7, MARCKSL1, EEF1A1, GSN, NPR3, SLC14A1, NOVA1, TMEM64, ICAM2, TET3, NEXN, CLEC3B, AVPR1A, PLIN1, F2RL2, RBPMS, WDR90, AURKA, CFB, CAT, DIXDC1, TBX15, GPD1, MT1X, SQLE, TUBB2A, HSPB2, LIMK2, GPRC5A, TMED3, PRR15, TTC22, AKR1C1, WLS, ELF3, CSTA, CHRDL1, DNASE1L3, LRATD2, LVRN, GNAI1, RNASE4, CYB561, ECHDC3, PLPP3, SAA2, ANKRD13D, MELK, HSPA12B, KLHL5, HCAR3, LAPTM4B, SLC16A7, MAF, SPRY2, ANKRD36B, AIF1L, NAT14, GSTM5, SLIT2, TPD52, AOX1, CXADR, MAP3K20, LAMA2, ATOH8, ZEB1, CXCL9, CXCL12, CLEC2B, FMO3, PDE11A, CTIF, AHNAK, NRN1, PRKCZ, CEBPD, SULF1, RTKN, FBXL16, TM4SF18, EHBP1, RNF213, SLC7A10, FANCI, AUTS2, ACKR4, PAQR4, HOXA10, ALDH1A1, DHRS2, DEPP1, CFL2, SEPTIN8, PDZD2, ITPR3, BIRC5, NIPSNAP3B, SMIM20, MRC1, GALNT6, PREX2, FOXO1, ME1, FOS, THRSP, SFRP1, AGTR1, SERINC2, PLPP2, LRRN4CL, APCDD1, LY6E, DSEL, VLDLR, CEP15, PDHA1, SORD, LPAR2, LRRC8E, TRIP13, CCL2, FMOD, CD163, KLHL31, CCN4, SLC9A7, SLC35A2, PKD1L2, PARVA, FOSB, GATA3, SORBS1, GYPC, FAM171A1, SINHCAF, DENND2A, CSN1S1, MYL9, TRIM59, CLDN5, MMP11, DGAT1, SYCP2, SACK1D, MYO16, LEP, KIF4A, SLC29A4, TMEM220, CA4, WT1, COPZ2, CCDC178, MAN1A1, PDGFRL, PEX19, TMEM140, RASD1, MUC1, MMP1, BOK, COQ8A, VAMP8, CIDEC, EML1, GLDN, GNAL, VWF, ABCA6, SOX7, EIF4E3, TNIP1, CD300LG, MMP13, KRT18, SLC7A5, TTC39A, STAT5A, G0S2, WWC1, PTPRS, SLITRK6, IGSF3, KLF15, RAD51AP1, EPB41L3, ACSL4, TSPAN18, SKAP2, PHLDB2, FAM107A, PDE3B, SH3KBP1, ADD3, CDKN2C, LLGL2, MECOM, MCM2, KLB, ABI3BP, FXYD1, MFAP5, MAMDC2, TUBB6, CNR1, CTNNAL1, ECM2, LIPE, GPR34, MDFIC, CDC20, WDR54, RAB27B, ENPP2, POSTN, ECSCR, ZNF692, SGCG, MRAS, MMD, PRG4, MAP3K6, ACVR1C, CDC42SE1, SSPN, SERPINA3, SSX2IP, MAGED2, SRPX, TMEM273, CIBAR1, PTGS2, CAVIN1, BANK1, NRP1, ZNF512B, CELF2, CDH11, PROM2, GALNT15, PARD6B, SCARA5, TCF7L1, DMRT2, SERPINF1, IFI44L, ATP2A2, MPEG1, TK1, VIM, CCDC85A, GPX3, BHMT2, DGAT2, SYTL1, LPL, TFF1, TIMP4, PDZK1IP1, GLYAT, RRAS, RAB11FIP3, PRSS8, NFIA, ANGPTL1, LTF, DLG3, HPGDS, TYMS, GRHL2, TEK, PCYOX1, PDGFRA, CSNK1A1, UHRF1, KRT15, FOLR2, THBS4, SLC38A1, MXRA7, CACHD1, NOSTRIN, TSPAN7, RGS1, FERMT2, CFH, ISG15, ITGB1BP1, CHL1, FGL2, ACKR3, ACO1, COL11A1, LRRC1, NEURL1B, ZNF106, RNF157, FAM149A, PCCA, TMEM37, TRDN, TM7SF2, NATD1, MEOX2, KCNJ8, CDH5, TLCD4, CDO1, ARHGAP20, MSX1, DMGDH, FZD4, CDC50B, IRX3, TRPS1, STXBP1, KIAA1217, BTBD6, GPC6, SEMA3F, IP6K2, FN1, SLIT3, SEMA3G, PAFAH1B3, PPM1L, SAMD4A, TTC9, CACNA2D1, IGF1R, CNRIP1, PTTG1, CAV2, CLSTN2, KCNK1, PRKAR2B, KCNB1, CRTAP, ARHGEF40, RASIP1, EIF3B, ZCCHC7, ALCAM, CYP4B1, PLAGL1, SART1, UBE2T, C1QTNF7, ALDH6A1, PGM5, BCL6, PCBP2, ADGRG1, EHD2, KANK4, TMEM135, EGFL6, GJB2, KRTCAP3, SOX11, ATP8B1, LIFR, ANGPTL2, KRT19, PLA2G2A, NPNT, CASZ1, SHB, EHHADH, PLCL2, EGFLAM, PLOD2, NPY1R, ZG16B, HELLS, ADM, MOCS1, SUCLA2, REEP1, FZD5, HBB, TNFAIP8, SLC4A4, LDHB, CD36, FANCD2, TMEM120B, PPP1R13L, TFAP2B, F12, ANKRD35, AP1G2, PDE8B, SMAD6, EPN3, SOX5, CENPU, HSPB7, IL33, ATP1A2, RNF150, VEGFB, RIDA, MDK, LMO3, TPBG, LRRC34, EPDR1, PTPRB, ANGPTL4, LSR, COX20, DNAJC12, LAIR1, KIF18B, SOX17, KANK3, SELENOP, SAA1, CAPN6, MEST, SMIM3, BIN1, GHR, CKS2, BGN, TMEM170B, VAV3, ZNF827, CAMK1, ADAMDEC1, HSD11B1, CXCL10, MBOAT2, ADGRF5, NEK7, LRP1B, IGSF10, MESP1, FILIP1L, TMEM47, TFAP2C, TNMD, SOX4, OSBPL1A, CAV1, TLN2, HMMR, NDE1, ADIRF, MS4A6A, CLIP4, FLVCR1, GTF2IRD2, SVEP1, AKR1C2, CACNA1D, CIRBP, CEACAM6, ABCD2, FKBP5, FGF2, DCLK1, SIK2, RBBP4, HSPA12A, NTRK2, DSP, ENG, AADAC, FANK1, GPAT3, ASPM, CALCA, S100A14, SLC25A18, MCM4, SLC35G2, GPAT2, UBE2C, STX11, AVPI1, EMP1, SYN2, EPS8L1, SPINT2, HNRNPA1, AGPAT2, TACC1, KLHL29, RAB25, XBP1, PPP1R14A, TFPI2, SDC1, EZR, SDC4, KLHL21, TMEM132C, C7, EPB41L2, ABCA1, CD9, VIT, SLC9A9, PRLR, SAMD8, TRA2A, TOP6BL, CTHRC1, PPARA, KIF26B, KDM4B, SHANK3, PRXL2A, SOX9, BCHE, MRGPRF, GALNT7, CDH1, ECHDC1, CLDN3, PRC1, HSD17B11, SEL1L2, ACADL, EMCN, ERBB2, ADIPOQ

Column: mmc1.xlsx-Intesection_GEO_-_Propolis-Overlapped_genes
Genes (39): ALDH2, MAPK10, PTGER3, MB, EGFR, CDK1, MMP3, MMP1, BMP2, CA12, TOP2A, IGFBP6, STS, MMP13, AKR1C1, PLK1, ANTXR2, PYGL, NEK2, DUSP1, PLIN1, CAT, PDK4, AKR1C3, MYOC, CA4, AKR1C2, PTGER4, IGF1R, MAOB, CES1, PTPRS, CA3, CXCL12, MAOA, MGLL, MMP9, TMEM37, PTGS2
